Source: Rummagene, which extracts columns of genes from supplementary tables. Genes are given as human symbols even where the study used another organism, and not in the table's order.

Genes (6): AK5, DKK3, NCS1, PTGES, YPEL4, ZBTB7B
Column: 12879_2025_Article_11881.nxml-Table_3-Gene_name

Genes (6): CLDND1, MARCKSL1, MB21D2, POC1B, TBC1D12, TNF
Column: 12879_2025_Article_11881.nxml-Table_3-Gene_name_1

Genes (6): ALG2, DDHD1, NOD1, PSTPIP1, RFXANK, ZNF581
Column: 12879_2025_Article_11881.nxml-Table_3-Gene_name_2

Genes (6): CDKN2D, CLYBL, DMD, FARS2, PGP, PRKCB
Column: 12879_2025_Article_11881.nxml-Table_3-Gene_name_3

Genes (5): CEACAM4, IRF4, PLEKHG1, PLOD1, XXYLT1
Column: 12879_2025_Article_11881.nxml-Table_3-Gene_name_4

Genes (5): ASB13, GPBAR1, KPTN, PPARGC1B, ZNF703
Column: 12879_2025_Article_11881.nxml-Table_3-Gene_name_5

Genes (22): AK5, ALG2, CDKN2D, CEACAM4, CLYBL, DDHD1, DMD, FARS2, IRF4, MARCKSL1, NCS1, PGP, PLEKHG1, PLOD1, PRKCB, PSTPIP1, PTGES, RFXANK, TBC1D12, YPEL4, ZBTB7B, ZNF581
Column: 12879_2025_Article_11881.nxml-Table_4-Feature_Name

Genes (6): ALG2, DDHD1, FARS2, PGP, PLOD1, PRKCB
Column: 12879_2025_Article_11881.nxml-Table_5-Gene

Paper: PMC12581492
